Paper: PMC11396201
Gene lists read by software from the paper's tables and supplementary files (Rummagene). Names were converted to human gene symbols, whatever the organism studied; row order is not kept.

Column: ijms-25-09754.nxml-Table_1-Gene
Genes (10): GPX1, GPX4, RPS21, RPS4Y1, S100A16, PSMD8, EDF1, CDC37, EMP3, L1CAM

Column: ijms-25-09754.nxml-Table_1-Gene_1
Genes (9): SFRP2, CFAP96, EMCN, CD160, CP, EPHA3, EYS, SP9, LHX8
